Gene lists read by software from the paper's tables and supplementary files (Rummagene). Names were converted to human gene symbols, whatever the organism studied; row order is not kept.

Genes (2135): LSR, ICAM5, MXRA5, FAT2, GLDN, DAG1, GPIHBP1, EGFL8, HABP2, EFEMP1, PRRT3, FOLR2, SORT1, AVP, OSTF1, CRISP2, LAMB2, EPB41L2, TGM2, LAMC3, SEZ6L2, MGP, S100B, PCDHGA10, PCDHGB2, MTSS2, TNFRSF6B, CSF2RA, SYNE1, CLUL1, AK1, CALML5, PPIB, SEL1L, C12orf76, PPP1R7, C1QB, METRNL, RPLP2, SUMF1, VWA7, LINGO2, FRZB, LHPP, RNASE2, IGFBP3, CFL2, DSG2, CST1, ECM1, ATRNL1, HSPD1, COL1A1, FSTL1, UCHL1, GPC6, NGFR, RXYLT1, CDC42EP4, SLC12A2, CPXM2, RNF11, CNTN2, SPINK5, HSP90B1, BST1, SYT11, MAN2B2, GOLIM4, HBEGF, USP14, SERPINA6, BPNT1, KRT16, COL18A1, GOT2, MAPRE1, CAMK2A, GRM4, FAM3C, EMC7, RAC2, NPDC1, GPT, SELENOM, PCDH8, ACTN1, BSCL2, RETREG2, SPOCK3, SLIT2, PLD3, RIC3, IDUA, ADAMTS4, ENG, CD93, ANGPTL2, GSTP1, LAMP5, SMPD1, DDT, CFP, SPOCK2, HCRT, PARK7, COMP, CPD, RAP2A, FABP4, NTNG2, ALPL, ADAM17, PON3, PLA2G7, CRISPLD1, GALC, NBL1, ZFPL1, GFRA3, TALDO1, CMBL, MILR1, NCAN, TMEM132D, DCHS1, CBLN4, LY86, C1GALT1, TUBB4B, SCN1B, MYDGF, PCDHB15, EFNA5, ADIRF, ATF6B, EEF1A1, CTSA, IGLL1, VAMP2, ATP1B1, FLRT2, PCSK2, DLG4, NECTIN2, PKM, ADAM23, DBI, CD74, CHST14, BPNT2, TNFRSF1A, CDH8, FAM234B, PTMA, CASP14, VIT, ITM2A, LGALS3BP, JAG2, PCDHGA3, FSCN1, FKBP9, LUZP2, SLC3A2, PGK1, ISOC1, LIPA, PRL, PSMA4, FABP5, MPZL1, GPLD1, TPPP3, TIMP2, PRND, ISLR, SLITRK5, ENO3, FRRS1L, GSN, CAST, FAM174A, LRP11, PCDHGC3, HAVCR2, DNM1, F13A1, TMEM59L, GALNS, GALNT17, ROBO1, COL6A2, HBB, GAL3ST3, PCDHGB7, LAMC1, ALCAM, CXADR, FGA, APOF, SNAP25, COL6A1, SUMO2, NIT2, NTNG1, SRPX, HLA-DQA1, CNTN5, CD302, COL5A2, COL28A1, TOM1, FCGR3B, RAB4A, ATP2B2, NOTCH2NLC, H4C1, MANEAL, CFHR2, PCDH18, SIGLEC9, PTPRF, PLBD1, GSR, PLA2R1, DSCAML1, HACD3, CD163, AHNAK, POMGNT1, UBTD2, CDH15, SULF2, PAFAH1B3, DYNC1I2, WDR1, SEMA5A, STAB1, ABHD14A-ACY1, GGT5, ALB, MGAT1, FBXO2, CDH20, TRH, SSC5D, NDST2, SHISA7, PLAUR, PTPRJ, EDNRB, ADD2, SLC2A1, PSAT1, PCSK6, HEXA, SLC39A10, ENTPD6, CLEC14A, EPHA10, DYNLL2, C1QL3, SERPINF2, ANPEP, AAMDC, B3GALNT1, CUEDC2, APOB, ANXA6, LYNX1, CD5L, CHID1, CD33, B4GALT3, ZG16, DDAH1, TFG, CRP, AHCY, DNER, ANG, HRG, SDK1, NEFL, GPC1, GDF11, AQP1, RTN4, CD58, AHSP, NIF3L1, CSMD2, LGI1, RTN4RL1, SFRP2, SERPING1, EFNB3, PTPRN, CTSH, OLFM2, PTPRR, ARL8B, ADAMTS8, HSP90AB1, CLTC, FCGR2A, JPT1, ARHGDIA, IGSF3, THBS2, F2, GXYLT1, ARPC4, DLST, SEMA3D, PSMB5, GLCE, CAPN1, CHGB, ADCYAP1R1, ANTXR1, APEH, GNPTG, FXYD7, PCBP2, IGFBP4, GAP43, VSNL1, CLSTN3, ACHE, AGRP, POLR2M, MMP28, SLITRK2, TXNDC12, S100A9, SPARCL1, SPESP1, PLXNA3, KLK10, TMEM132E, SAA1, LOC102724023, LGI3, KRT1, PPP2R1A, C1R, CNTFR, MAN1C1, TENM1, EEF1B2, POSTN, IMPA1, NAGLU, VCAM1, F3, PGLS, APOC3, COA3, MESD, ARPC2, SCG2, SCAP, WBP2, CA10, PAPLN, EXTL1, FGL2, TNXB, SIGLEC14, APOA4, NUDC, SH3BGRL, CTSO, ITIH1, MAN2B1, SEMA4F, ERP44, LRRK1, GOLM2, CAPZB, FAIM2, MMP24, CNDP2, LMAN2, PODN, DDI2, PTGDS, CADM4, GPC4, CTSZ, IFNAR1, PCP4, HSPA1B, B4GALT1, IFT25, FLNC, UBA1, PROCR, LY96, PCDHGC5, ADAM10, SEMA3B, GM2A, ECM2, SCRG1, TWSG1, SOD1, TAC3, CADM1, F11, SGCE, AMPH, SFTPD, PREPL, EBI3, BLVRA, PLXNB3, NEU1, RBP3, CDH13, OSCAR, FCN2, SEMA6B, HPR, C7, IGF1, WFDC1, PRRG1, POFUT4, DCN, LGALS1, SF3A1, VEGFD, NRN1, GUCA2A, FNDC1, VCAN, SORCS3, RNF13, ITFG1, RAP1B, NLGN4Y, AHSA1, MYL6, KIAA0319L, CSPG5, GLTP, ERVMER34-1, NEFM, IGF2, PLXDC2, ENOPH1, STX1A, NSFL1C, GIP, TAFA5, HSPA8, LTA4H, B3GNT9, DSC1, SLC4A1, SKP1, FAM3A, CARHSP1, GAL3ST4, RNF167, ACVR1B, FMOD, ADGRB2, ADAMTSL1, PSAP, RPS28, SCUBE2, HNRNPA3, CAND1, NOTCH1, SORCS2, PIK3IP1, SPOCK1, STOM, MOG, KREMEN1, NHLRC3, VPS29, STX12, DIPK2B, SPRN, EFNB2, SHBG, ACYP2, SPON2, CA1, TMEM132B, STX8, MAN2A2, ISM1, CAPZA1, GLA, EFEMP2, ISLR2, MXRA8, ADAMTSL5, PCSK9, LRFN5, PILRA, UROD, NUCLEOLIN, TCTN3, RAB1A, EIF4B, NPTX1, BCHE, SFRP1, NFASC, CDH4, GPRC5B, TENM2, TBC1D10B, PPP3R1, CFD, LINGO1, ITGB4, ADAMTSL2, SPINT2, ASPH, GNAI2, GNRH1, SLC5A5, SPARC, CTBS, ATP1B2, RMDN1, TTR, MTPN, ADAMTSL4, MPZ, ANGPTL4, TNFRSF21, FBN1, HS6ST1, LAIR1, SLC8A1, GSTO1, CDH7, MSLN, DPP3, C1QC, CEMIP, PSME1, GMFB, LGMN, PGLYRP2, FIBIN, CA12, LRRTM1, TMED4, UBE2N, IGSF1, BIN1, FBLN7, TWF2, HP, EPHB3, CCL19, IFNGR1, ANXA2, CRYM, THY1, VAT1L, PTK7, PTPA, CFHR1, GJA1, CPA1, NTM, GAA, CPLX1, APOC4, ADAM11, PLXND1, NID2, SEMA3A, ST6GALNAC1, CAMK2D, AKAP9, SYT2, FLT4, LCAT, EMC10, GPR180, MLEC, CPE, IFI30, NOMO2, YWHAE, MAN1A2, C1RL, ITIH5, CPB1, LAP3, CCER2, SYT1, CTSC, VAPA, PLA1A, ICOSLG, C4BPA, GFRA2, ACTN4, EFNB1, ACE, GLB1, TNFSF8, BMP5, SEZ6, GABARAPL2, LRIG1, FSTL3, ASAH2, PRCP, LSAMP, PTPRC, NENF, PIANP, C4A, SBSPON, TUBA1B, ADH5, CLU, NRXN3, SELENOF, FSTL5, LAIR2, INAFM2, CD9, GASK1B, EXT1, ASPN, FUT8, GALNT10, MAT2A, MST1, IGLL5, CLN5, JAG1, SDF4, PCDHGB4, CCK, DYNC1I1, CALM3, ADGRG1, CALY, CAMK2G, PROZ, DRAXIN, CHGA, SERPINA1, PROC, SLC9D1, FABP3, SLC39A6, COL5A3, PSMA7, CREG1, CA3, PPIA, AIF1, PPIC, PGRMC1, TNFRSF8, LY75, VASN, DHH, SPINK1, MOXD1, CAPZA2, ABCA2, NELL1, CD320, VCL, NELL2, ACAA1, CACNA2D3, TF, TMEM59, IL18, LINGO3, EIF4G3, MINPP1, ANGPTL7, CD46, FREM1, GLIPR2, CD84, TMED7-TICAM2, LOX, SCRN1, DNASE1, SLC12A5, F12, ITIH4, NRXN1, TCEAL3, UCMA, RDX, CTSS, APP, EDN3, ATP6AP2, CNTNAP3, FBN2, CYRIB, MDK, SCPEP1, CELSR2, LRP4, GBA1, MYRF, FGFRL1, ASAH1, RAB6B, ESD, NAPA, S100A11, NDRG2, TMEM130, ITGBL1, H6PD, CD83, DBH, SLITRK6, PLS3, MASP2, DISP3, HEPH, LDLRAD2, SLC2A13, CD14, SVEP1, PPT1, CORO1B, GPX3, DSC3, A2M, ANGPTL1, TGOLN2, CHSY3, INHBA, ADAMDEC1, CENPF, THBS1, PLXNB1, NLGN2, HSPE1, CNTN3, UBL3, SEC23IP, OBP2A, PEAR1, CAPN2, CFHR5, TXNL1, THSD7A, BKGD, ACTG2, ENTPD4, POFUT2, CXCL16, ST6GALNAC2, ST8SIA4, CACNA2D2, JAML, CLEC11A, XYLT1, VCP, MANSC1, PRKAR1A, ICAM2, TIE1, TNR, LILRA4, UBE2K, EIF4A1, CPM, MBL2, MAMDC2, CLEC7A, FGG, TPM1, FKBP3, DDRGK1, ADH1B, GAPDH, DMKN, SDCBP, PTHLH, YWHAB, FH, FETUB, EPHB6, CHPF, STC2, ARHGDIB, CRHBP, PFN2, WFDC2, FUCA2, PLXDC1, AKAP12, YWHAG, COL15A1, GASK1A, EPCIP, LRTM1, PSMA5, FGFBP2, NAXD, VWA1, SCN4B, ACO1, TBCA, RAD23A, SH3BGRL3, NAGPA, IZUMO4, NUCB2, PRDX5, SBSN, ACP2, ALDOB, CAT, NXPH1, AFM, BAMBI, PVALB, EDIL3, ENPP4, NOTCH3, PHB2, CDH22, GALNT11, CSF1R, CRISP3, TMEM132C, SCG3, GPI, CCDC126, AMBP, COL26A1, PTPRN2, S100A6, RAB2A, C1QL1, PON2, MELTF, ST3GAL6, GALNT5, EIF4H, MSTN, BCAN, HEXB, RELT, CDH2, JAM2, SERPIND1, CILP, MRC2, KNG1, IL27RA, MMP3, HYOU1, HEPACAM, OSTM1, BCAM, ADAMTS2, PREP, MGAT2, NHERF1, TMEM109, PLXNA1, HEBP2, P4HB, B4GALNT4, TRHDE, LGALS7, TMSB4X, FZD7, ARSG, TUBA4B, PPP1R14A, LRFN2, SORL1, RAB4B, CTRB1, QPCTL, HSPA4, THSD4, ACAN, WSCD1, SHISA6, APOC1, FAM241B, GFAP, RNF130, ASPRV1, CHI3L1, TOR1B, OMG, PEA15, MARCKSL1, SDK2, NDST1, SMPDL3A, ACP1, ATP6AP1, HAGH, ADGRB3, PROS1, MTUS2, PCDHGB6, ATIC, ASGR2, TRIL, COL11A1, OXT, NPPC, SLURP1, SMOC1, GGCT, GORASP2, SLC9A1, HAPLN2, PPP5C, TPD52, YWHAH, SYT7, ADA2, ADAM9, BST2, LAMA5, CNTNAP1, IGFBP1, COL3A1, C2, HSPG2, PRG4, SNED1, C5, F7, FABP7, SUSD5, CHST10, GDA, PSMB1, BOC, PTTG1IP, PRDX2, PCYOX1, OGFOD3, ERBB4, SLC25A6, LRTM2, TAFA4, GANAB, HEBP1, SEMA3E, PMCH, GCSH, EMILIN2, DCLK1, LBP, MANBA, BASP1, VSTM2B, DKK3, CEL, RTN1, HSPB6, THBS4, NRN1L, SV2C, CALU, KAZALD1, CPPED1, NTS, CKB, ENO1, FKBP1A, PCSK1N, ITGB2, NTRK3, IGFBP2, A4GALT, CNR1, CRK, SEMA3G, BMP6, BNC2, AKR1A1, LRRC4C, PCOLCE, ANXA5, NPEPPS, PDCD1LG2, KRT2, CCN3, CHIT1, CDH6, RARRES2, DNASE2, UBE2D2, MFGE8, GGT7, HAPLN1, KRT14, PTPRT, FZD3, PODXL2, LAMC2, DSG1, RECK, FGFR3, MMP16, MDGA1, MARCKS, NEDD8-MDP1, ST13, ROBO2, ADAM22, CHI3L2, PCDHB5, PLEKHB1, LAMA2, MYH11, SAA2, QDPR, FRAS1, NECTIN3, LUM, ASTN1, WNT4, FAM20C, PRSS23, LTBP3, GPX1, OLR1, CST6, PLA2G15, SPTB, TKFC, KRT6A, FHL1, KIT, SELENOP, PRELP, LRIG2, PIGR, GLB1L, ITIH2, THBS3, OAF, PRNP, COLEC10, MAP2K2, ABHD14B, NSF, DNAJB11, MDH2, ADGRL3, COL14A1, DPP6, LTBP4, GALNT1, IL1R2, TIMP3, GOT1, TFRC, B3GAT3, H2BC21, PGM1, LAMP1, NDRG4, UNC5A, TAC1, INHBB, APLP1, PSMA1, XYLT2, CADM2, APLP2, FXYD1, NCAM1, FLT1, DLK2, LYPD1, AP2A1, PSMA6, SFRP4, ANXA1, TAGLN2, FLNA, GRB2, BLVRB, IGFALS, EIF2AK3, CFL1, GGH, MT1E, ENPP5, FN1, COL5A1, CCL16, EXTL3, SLITRK1, APOE, CDH11, LAMTOR5, HSPB1, IGLON5, BAX, RTN4RL2, NRCAM, STX7, TENM4, BTD, AGRN, MYH9, LILRA3, COL1A2, EPDR1, LTBP2, LRRC4B, ANK1, HS6ST3, DSCAM, DGCR2, TOLLIP, OPCML, MFAP4, CUTA, PGAM1, RNH1, PCDH7, OMD, ESAM, RGMA, PAPPA2, SLC1A2, FCN3, IGFBP7, GFRA1, PLXNB2, HSPA2, IGF2R, CSMD3, ST8SIA5, CYCS, OSMR, SYNJ2BP-COX16, FSTL4, CPXM1, HIBADH, DCD, SUGT1, CHST7, DYNC1LI2, ACYP1, CD48, SRI, GNB1, AOC3, SEZ6L, RANBP1, REG1A, CACYBP, UFD1, MFAP2, COL6A3, LRPAP1, PTPRD, SPINT1, SEMA4A, CCN5, RGMB, BMP1, OTUB1, MMRN1, LPA, GLUL, EXT2, AKR1B1, MAP1B, SEMA6C, HPX, CD99L2, POMK, DNASE1L1, RCN1, PLOD2, CCN2, IGSF8, CD200, CDH9, RARRES1, PRADC1, OXR1, PRSS35, MTURN, F10, DUSP3, CNDP1, TGFB1, HMCN1, AZGP1, PAMR1, EGFR, ATP1A3, CA14, CX3CL1, CDH3, TMEM63B, ATP1A2, CTSL, CAB39L, CNTN6, INHBC, COL4A1, ABI3BP, CRELD2, SIL1, GPR37L1, PPP3CA, ADPGK, STMN3, SELENOW, CGREF1, SPP1, SEMA7A, IMPG2, FBLN2, NRGN, SCN3B, KIAA0319, CD177, CNPY4, MIA, C1QTNF4, CXCL12, CSPG4, FAH, SIRPA, MMP2, ATOX1, DNAJA4, NRG3, CNPY2, NUTF2, TKT, VIM, KLK6, SQSTM1, UBQLN2, LYVE1, GALNT2, BPGM, EFHD1, RCN2, ADGRL1, RTBDN, CA4, SELENBP1, CD81, SARAF, HEG1, VWC2L, PPBP, C1QA, TNFRSF12A, NME3, CALB1, NOP56, BMP7, NAP1L4, SEMA4D, GNG2, HYAL1, CPN1, C4BPB, CFI, RETREG1, LDHB, GDI2, IGSF21, UQCC3, RMDN3, SCN2B, POMC, PCSK1, GP1BA, TAGLN, CHST8, ITIH3, GAS1, CCL14, CBLN3, LRRC4, CCDC80, NLGN3, PXYLP1, RHOC, SNX12, SLIT1, TNFSF13B, F9, ORM1, MT2A, GOLM1, DPEP2, MRC1, CNPY3, GPR158, MAPT, IL6R, TLL1, RPS27A, OLFML2B, ECE1, SHISA4, GRIA3, ENDOD1, DLD, PDGFRB, UNC5B, PGD, LRP2, GALNT7, FDPS, VTN, NPM1, CTSD, SERPINB9, PTN, LAMA1, ACTB, MEGF10, PRSS27, CSTB, YWHAQ, SNCG, CDH19, RNPEP, DPP7, PCDHGA12, GRIA4, PRDX3, BLMH, SEMA6D, AXL, MANF, FCGBP, CCDC3, LOXL1, LEP, S100A13, OLFML3, FKBP2, TPT1, ALAD, UBE2V2, CLSTN2, PSMB3, TGFB2, MGRN1, TAGLN3, TPM4, NT5C, CDH1, ACP5, COL12A1, EPHA5, ATF6, GNPDA2, HLA-A, HGFAC, B3GAT1, EEF1G, TFPI, HINT1, GALNT16, NMB, ENO2, PLXNA2, METRN, ME1, PKD1, PLBD2, MCFD2, TXNDC17, SRGN, TMEFF2, GFUS, ATRN, GALNT13, PEBP1, SIRPB1, IL1RAP, NTRK2, HAPLN4, FERMT3, MANEA, ROBO4, CD55, NCR3LG1, MPST, QNG1, EGFLAM, PTPRG, GPC5, SEMA3F, CHADL, HBD, NCSTN, PRRT1, SUMF2, ROR1, KLK7, SLITRK4, EPHA6, GALNT6, LNPEP, SEMA6A, LYPD6B, HLA-B, AEBP1, PBXIP1, GINM1, AQP4, DCC, CHRDL1, EFCAB14, GPR37, CST3, BTN2A2, TNFRSF11B, NETO1, SERPINA5, RBP1, CLMP, TMX3, PON1, CDH5, DDAH2, ESM1, ENPP2, RNASE4, NPNT, ADCYAP1, CALB2, LDHAL6B, PENK, PDIA3, MIF, LFNG, GLG1, NSG1, ATP1A1, PDGFD, USP5, CD209, TPD52L1, IDH1, FAM171A1, APOH, LAMA3, DDR1, CACHD1, KIAA1549L, HK1, C17orf58, ADA, CBLN1, SCN2A, CPZ, SNCB, OGN, CSRP1, DNPH1, CTSB, KRT10, IL6ST, HLA-DRB5, ELN, TDRD7, WARS1, RNF150, PTPRM, QSOX2, PCDH9, FXYD6, SEMA4G, BMPR2, RPN2, EMILIN1, AMIGO2, FAM20A, PRRT2, GDF15, C1orf21, CHST12, EPB41, C1QTNF1, FNDC9, FGB, ADAMTSL3, TLN1, STC1, FUCA1, CARTPT, ADAM28, ORM2, NPY, VWF, ALDOC, KRT9, SERPINB1, ZNF648, MB, CAP1, SDC2, MAG, COLEC12, FAM177A1, NME1-NME2, SLITRK3, IGDCC4, TNFSF12, FGFR2, PRSS1, PDCD6, MAPK1, CHST15, TPBG, GDI1, PDXP, CHST6, ELFN2, CP, PYCARD, FAS, CDH18, RTN4R, SDC1, UGP2, CHST1, LSP1, VSIG4, C3, KCNQ2, FBLN1, NPPA, CRIM1, TPST2, MXRA7, C1QTNF5, H1-3, PDGFB, DCBLD2, LRRTM2, APOC2, ADAMTS13, ARMH4, LDLRAD3, TXNRD1, ST6GALNAC5, FLRT1, CPVL, LTF, CORO1A, RBP4, LMTK3, AHSG, MMP17, TPP1, TGFBR1, ATP12A, SLC8A2, GALNT15, IDS, RFNG, PGP, GLOD4, CORO1C, C9, CYB5R3, ACTR3, CACNA2D1, TMEM51, VLDLR, NLGN1, CRELD1, PDIA6, WNT8A, PTPRU, XXYLT1, CLIC6, B3GNT2, YIPF3, QSOX1, EDA2R, IGFBP5, GRP, IL1RAPL1, PSMB4, TXNDC5, PCMT1, TMEM132A, MFRP, AMY2B, CBLN2, COL21A1, CPB2, HPRT1, SCAMP1, PEBP4, NDNF, C8G, YME1L1, QPCT, NDRG1, CRABP1, ADM, TM9SF3, RNF112, TNFRSF1B, COLEC11, SEMA3C, CRIP1, ATP4A, CHST3, ABCA8, TAFA2, FTL, CAP2, COL8A1, NXPH3, GREM2, BOLA2, ARSB, NEFH, CHL1, UGGT1, GC, FOLH1, CSF1, EFNA1, RNASET2, RELN, MGAT5, CNTNAP4, PLOD3, CFHR4, HBA1, RAD23B, C16orf89, PCDHA4, ST8SIA3, GDF10, HNRNPK, CLIC4, TNFRSF19, PTPRK, SST, CAB39, ICAM1, MSN, OLFML1, TIMP1, FREM2, NPC1, PFN1, CDC37, NBR1, PVR, VGF, CD109, PNP, C1S, CAPG, SERINC1, ITGA6, KCTD12, APOL1, PGAM2, CHAD, LAMP2, PDGFRA, MAT2B, NRXN2, UBE2L3, C1GALT1C1, CD99, MCAM, SLIT3, S100A4, GALNT18, TAFA1, TNN, SCGB1A1, PEPD, TLN2, C11orf96, CRTAC1, B4GAT1, SERPINE2, ITM2B, NDST4, MT3, GNPDA1, VMO1, LTBP1, LAMA4, MMP24OS, SERPINA4, HLA-DRA, FGFR1, FAT3, SUSD2, FTH1, CSTA, MAN2A1, AGA, C8A, CD59, XPNPEP1, XCL2, LOXL3, SELL, LRRC25, SERPINA10, PDYN, HSP90AA1, AP1B1, CLSTN1, MDH1, LMAN1, MMRN2, GSS, VIP, CTSF, BGN, BRINP1, CYTL1, PTPRS, PLXNA4, PLD4, TPM2, C6, OLFML2A, NPTX2, NOTCH2, EPHB2, ALDH1A1, CAMK2B, CD248, ST6GAL2, DPYSL2, CPQ, MUCL1, LILRA2, OLFM1, PCDHGC4, RBBP9, IGFBP6, A1BG, CD44, LRP1B, TPM3, COL16A1, SCUBE1, CNTN4, EMILIN3, CADM3, PDE3A, CZIB, RCN3, LRG1, KCNE5, ST6GAL1, PCDHGA4, LIPG, NPTXR, LRRN1, B4GALNT1, ERAP1, B3GNT8, TGFBR3, CANT1, HAMP, MGAT4A, SYN1, MATN2, MYOC, PAPPA, ADGRL2, SEMA4C, PF4V1, IFNAR2, PXDN, VSTM2A, SPRING1, KLK11, BDNF, CETP, GAS6, PNOC, PI16, MARCO, NEGR1, LDHA, DIPK1C, MIA3, PLIN3, CPLX2, NAGA, FURIN, CDHR1, TPD52L2, NECTIN1, ITGAM, MPI, CRB2, FAM171B, LCP1, PCDH17, CNTNAP5, ABAT, TMPRSS5, STMN1, PLG, SLC6A1, PRDX1, STX1B, LCN2, GNPTAB, HLA-C, PODXL, PTPRB, ADGRB1, UFM1, TNFSF13, H2AC20, TNC, TYRO3, IL18BP, CLIC1, PACSIN1, NPC2, CCL18, CBR1, CFH, TGFBI, PPM1L, PDGFRL, MFAP5, ULBP2, LILRB4, PDGFA, COTL1, ITLN1, LY6H, GUCA2B, CHRD, MTAP, CD300LF, ITM2C, PAM, FJX1, MERTK, FBLN5, RCSD1, EPHA4, RNASE1, MASP1, PALM, NRP2, ALDOA, SLC22A17, CALCA, NPTN, F13B, LRP1, GKN1, B4GALT5, PCDHAC2, UNC5C, GRID2, RPL7, SPTA1, LMOD1, S100A7, SPTAN1, C11orf87, TFF3, ZNF511-PRAP1, CDV3, CRYZ, JCHAIN, PET117, ACO2, LEPR, PLXNC1, CTHRC1, RPH3A, TPI1, DDR2, ADAM15, C8B, PDIA2, LDLR, APMAP, PLTP, BRSK2, GSTM1, C4B, TINAGL1, TMA7, MAN1A1, COCH, RAN, SNCA, S100A1, COL4A2, SIAE, PDIA4, PRDX6, LPP, CPA4, FLRT3, APOM, EVI2A, LEFTY2, CD47, PDLIM5, MVB12B, ITGB1, RAB14, LAYN, ARPC5, APOA1, NUDT5, CPN2, NCAM2, DSP, PCDH12, TBCB, SHISA5, PCDHGA9, SERPINI1, IGFBPL1, AGT, GPNMB, TIMP4, PTGES3, HHIP, MATN3, UQCC4, WFIKKN2, DPP10, CD82, FAM20B, EEF2, FCGR3A, PZP, TRIM3, ADAMTS1, NID1, WNT6, ILDR2, ARSA, SERPINB6, IL13RA1, EXTL2, AP2B1, PRKAR1B, DDB1, DSTN, MDGA2, PRKCSH, CALR, FAT1, ATP6V1E1, SOD3, WIF1, CLEC3B, NUCB1, EZR, SOD2, SPON1, SLPI, NUDT3, CD300A, CA2, GPM6A, ADAMTS3, ITGA7, HLA-DQB1, L1CAM, FAP, CDC50A, ENSA, FZD1, LGALS3, ART3, CYP21A2, PECAM1, TXN, MAN1B1, GRN, UNC5D, PDCD6IP, CNTNAP2, NRP1, CNTN1, HTRA1, FOLR1, F5, DSC2, ERAP2, TSKU, KRT5, CDH10, FN3KRP, MEGF8, IAH1, AMY2A, PDGFC, CHRDL2, SORCS1, CPA2, CAPS, OS9, APOD, GABARAPL1, ENPP6, ERBB3, SEMA4B, C1orf56, TCN2, PCDH19, CSMD1, PCDH10, APOA2, MMP14, ASTN2, CA11, EPHA7, AP2A2, PITHD1, LPL, SCG5, SLC38A10, PCSK5, CALD1, RNASE6, ZP2, YWHAZ, S100A8, ABRACL, VWC2, MEGF9, SMPDL3B, SLC39A12, PLOD1, CRH, CDH23, SAA2-SAA4, NICOL1, KLKB1, HDHD2, TMEM25, ARHGAP36, KDR, CANX, HLA-E, NXPH4, CFHR3, GLO1, B4GALT2, ECRG4, AJAP1, BACE1, FKRP, TNFRSF14, MET, LRP8, NT5E, MMP15, UST, GRIA2, GNG12, GSTM2, SERPINE1, PCDHB16, SERPINA3, GLRX, HSPA5, VNN1, PCDH1, SERPINA7, DEFA1, NAXE, ABHD14A, RAB7A, GNS, DPT, CPAMD8, JAM3, DNAJC3, APCS, NRSN2, CEND1, EIF5A, RIDA, SERPINF1, NEO1, HBG1, HSPA13, TREM2, BSG, LAMB1, RSU1, SHH, PTPRZ1
Column: 12014_2024_9507_MOESM2_ESM.xlsx-Batch12-Gene_Symbol

Paper: PMC11437921 (part 12 of 14)
